Gene lists read by software from the paper's tables and supplementary files (Rummagene). Names were converted to human gene symbols, whatever the organism studied; row order is not kept.

Genes (6): PPARGC1A, XDH, AEN, LGALS4, F2RL1, NR3C2
Column: fcell-10-993580.nxml--Gene
Caption: protective genes (Figure 3A). The result of univariate Cox regression analysis was shown in **Table 2**  The univariate Cox regression analysis result of the six immune-related prognostic genes in colon cancerAENF2RL1NR3C2PPARGC1ALGALS4XDH

Paper: PMC9800979
